Paper: PMC11898581
Gene lists read by software from the paper's tables and supplementary files (Rummagene). Names were converted to human gene symbols, whatever the organism studied; row order is not kept.

Column: mbio.02304-24-s0006.xlsx-Human-Gene_name
Genes (298): A2M, ACAT2, ACLY, ACTB, ACTBL2, ACTC1, ACTG1, ACTG2, ADD2, AFM, AGT, AHCY, AHSG, AK1, AKR7A2, ALAD, ALDH16A1, ALDH1A1, ALDOA, ALDOB, ALDOC, AMBP, ANK1, APCS, APEH, APOA1, APOA2, APOA4, APOB, APOC3, APOD, APOE, APOM, APRT, ARHGDIA, ARHGDIB, ATIC, ATRN, B2M, BCAM, BLVRA, BLVRB, BPGM, C1QA, C1QB, C1QC, C1S, C2, C3, C4BPA, C6, C7, C8A, C8B, C8G, C9, CA1, CA2, CAPN1, CAPNS1, CAPZA1, CASP14, CAT, CCT2, CCT4, CCT5, CCT7, CCT8, CD14, CD5L, CETP, CFB, CFI, CFL1, CLIC1, CLTC, CLU, CMYA5, CNDP1, CP, CPN1, CPN2, CPNE1, DCD, DCXR, DDT, DDX23, DEFA3, DMD, DNAH7, DSC1, DSG1, DSP, EIF4A1, ENO1, EPB41, EPB42, ESD, F10, F12, F13A1, F2, FCGBP, FGA, FGB, FGG, FH, FKBP1A, FLNA, FLOT1, FLOT2, FN1, FN3K, FREM2, FRMPD3, GAPDH, GDI2, GFUS, GLIPR2, GLO1, GMPR, GNB1, GOT1, GP1BA, GPI, GPX1, GPX3, GSN, GSS, GSTO1, GSTP1, GYPC, H2AC14, HBB, HBD, HBG1, HEBP1, HMBS, HP, HPRT1, HPX, HRG, HSP90AA1, HSPA1L, HSPA5, HSPA8, IDH1, IGFALS, IGLL5, ITGA2B, ITIH2, JCHAIN, JUP, KIAA1210, KPRP, KRT1, KRT10, KRT14, KRT16, KRT2, KRT5, KRT9, LCAT, LCP1, LDHA, LDHB, LUM, LXN, MASP1, MDH1, MGAT5, MPP1, MSN, MTPN, NAPRT, NDUFS1, PAFAH1B3, PAICS, PARK7, PCMT1, PCYOX1, PDCD6IP, PEBP1, PEPD, PFAS, PFKL, PGAM1, PGK1, PHPT1, PIGR, PIP4K2A, PKLR, PKM, PLEC, PLG, PLIN5, PLTP, PNPLA8, PON1, PON3, PPIA, PRDX1, PRDX2, PRDX6, PROS1, PRPS1, PRSS1, PSMA1, PSMA2, PSMA5, PSMB1, PSMB2, PSMB3, PSMB5, PSMB6, PSMC3, PSMC5, PSMC6, PSMD11, PSMD12, PSMD2, PSMD6, QSOX1, RAB10, RAB11A, RAB1A, RAB1B, RAB35, RAB5C, RAB8A, RAB8B, RAD23A, RAN, RAP1A, RDX, RECQL, RNH1, RPIA, RUVBL2, S100A4, S100A6, S100A8, S100A9, SAA4, SERPINA1, SERPINA10, SERPINA3, SERPINA4, SERPINA6, SERPINA7, SERPINB1, SERPINC1, SERPIND1, SERPINF1, SERPINF2, SLC29A1, SLC2A1, SLC4A1, SMIM1, SOD1, SPP2, SPTA1, SPTB, SPTBN5, SRI, ST13, STOM, STX7, SULT1A2, SVIP, TALDO1, TCP1, TF, TFRC, TGM2, TKT, TLN1, TMBIM1, TPI1, TPP2, TTN, TTR, TXN, TXNRD1, UBA1, UBA52, UBAC1, UBB, UBC, UBE2N, VCP, VPS4A, VTA1, VTN, VWF, YWHAB, YWHAE, YWHAZ
